Paper: PMC5410299
Gene lists read by software from the paper's tables and supplementary files (Rummagene). Names were converted to human gene symbols, whatever the organism studied; row order is not kept.

Column: oncotarget-08-23228.nxml--Unnamed_4
Caption: LncRNA profiling screened out **1**  Top 20 up-regulated and down-regulated lncRNAs and mRNAs in DLBCL cells compared with normal B cellsmRNALYZANXA1GZMACD96CD3GSELLPARP15BIN2GBP5FYB
Genes (10): SLC7A11, BCAT1, RUMY3, RUMY2, RUMY4, RGS13, ANLN, CDK1, TOP2A, IGF2BP3

Column: oncotarget-08-23228.nxml--Unnamed_6
Caption: LncRNA profiling screened out **1**  Top 20 up-regulated and down-regulated lncRNAs and mRNAs in DLBCL cells compared with normal B cellsmRNALYZANXA1GZMACD96CD3GSELLPARP15BIN2GBP5FYB
Genes (10): GBP5, CD3G, PARP15, GZMA, FYB1, CD96, ANXA1, LYZ, BIN2, SELL
